Paper: PMC11802879
Source: Rummagene, which extracts columns of genes from supplementary tables. Genes are given as human symbols even where the study used another organism, and not in the table's order.

Column: 41598_2025_Article_88702.nxml-Table_4-Symbol
Genes (6): ANKS3 ADCY9 MGRN1 VASN HMOX2 GLIS2

Column: 41598_2025_88702_MOESM1_ESM.pdf-2-FERMT1
Genes (18): CCKBR TUB ZNF215 UBQLN3 ARFIP2 BMP2 TRIM34 RBMXL2 CAVIN3 APBB1 OLFML1 HBB RIC3 SMPD1 TRIM3 OR2AG1 TRIM6 TIMM10B

Column: 41598_2025_88702_MOESM1_ESM.pdf-3-RPS4Y1
Genes (23): ADCY9 CDIP1 NUDT16L1 DNAJA3 MGRN1 SLC25A6 NMRAL1 ROGDI NAGPA ALG1 ZNF500 CORO7 VASN ANKS3 TFAP4 SEPTIN12 GLIS2 UBALD1 RBFOX1 HMOX2 GLYR1 UBN1 SEC14L5

Column: 41598_2025_88702_MOESM1_ESM.pdf-4-CFAP43
Genes (13): STS RPS4X UBA1 LRRN4 RBM10 PRKX EIF1AX SORCS3 SHROOM2 ATP7A GPR143 CD99 BTK
